Paper: PMC4419793
Source: Rummagene, which extracts columns of genes from supplementary tables. Genes are given as human symbols even where the study used another organism, and not in the table's order.

Column: supp_evv046_Supplementary_DATA.pdf-0-Gene
Caption: Supplementary Data
Genes (7): CGAS OAS1 OAS2 OAS3 OASL RNASEL STING1

Column: supp_evv046_Supplementary_DATA.pdf-1-Gene
Caption: Supplementary Data
Genes (5): CGAS OAS1 OAS2 RNASEL STING1
